Gene lists read by software from the paper's tables and supplementary files (Rummagene). Names were converted to human gene symbols, whatever the organism studied; row order is not kept.

Genes (19): CYP27C1, CYP2C18, CYP2B6, CYP1A1, CYP4F12, CYP8B1, CYP3A5, CYP2A13, CYP2A6, CYP11A1, CYP26B1, CYP24A1, CYP2A7, CYP4F22, CYP1B1, CYP2W1, CYP4F2, CYP4F8, CYP4Z1
Column: 41598_2017_Article_4250.nxml--Gene
Caption: 42 DXME genes that display significant differential expression between at least two comparisons (Tables **1**)  Significantly differentially expressed (fold change >= 2 and adjusted p-value <= 0.05) CYP genes in various comparisonsCYP1A1CYP1B1CYP2A6CYP2A7CYP2A13CYP2B6CYP2C18CYP27C1CYP2W1CYP3A5CYP4F2CYP4F8CYP4F12CYP4F22CYP4F30PCYP4Z1CYP26B1CYP8B1CYP11A1CYP24A1

Genes (41): CYP4F12, UGT2B11, ADH1A, GSTT2, UGT2B10, CYP2A7, FMO4, CYP4F2, CYP2W1, AOX1, AKR1C1, GSTM1, CYP2C18, CYP1A1, CYP2B6, CYP4Z1, FMO2, FMO5, CYP3A5, UGT1A6, CYP4F22, CYP11A1, ADH1B, CYP8B1, CYP27C1, UGT2B28, CYP1B1, FMO3, CYP26B1, ALDH3A1, UGT2B4, CYP24A1, GSTM2, CYP2A13, GSTA1, GSTM5, HSD11B1, CYP2A6, CYP4F8, DHDH, ADH1C
Column: 41598_2017_4250_MOESM3_ESM.txt--AKR1C1
Caption: Differentially expressed genes

Paper: PMC5500564
